Source: Rummagene, which extracts columns of genes from supplementary tables. Genes are given as human symbols even where the study used another organism, and not in the table's order.

Genes (16): ATAD2B BRD8 DDX17 EEF1A1 ELP5 HNRNPL NUDCD3 PBXIP1 PSPC1 RBBP8 RFX5 SECISBP2L SENP2 SNX5 SUPT5H YWHAZ
Column: nihpp-2023.11.15.567282v1.nxml--Most_Significant
Caption: either a coactivator (CoA), corepressor (CoR), mixed function coregulators (Mixed) or Transcription factors (TF) (**Table 1**)  Differentially Expressed Transcripts summarized by treatment and the most significantly altered transcript.LNCaP, C42 and 22Rv1 cells in triplicate were treated with vehicle, Enza (1 μM) plus either E2 (100 nM) or OSU-ERb-12 (100 nM), or the individual treatments and RNA-Seq undertaken. The FASTQ files were aligned with salmon and differentially enriched transcripts (DETs) for the combined treatments compared to individual treatments (p.adj < .1) were identified using DRIMSeq. Significant DETs were then classified either as a Coactivator (CoA), Corepressor (CoR), Mixed function coregulator (Mixed), transcription factor (TF) or other, and the most significant member of each class in each condition is indicatedBRD8ATAD2BPSPC1PBXIP1NUDCD3SECISBP2LDDX17ELP5SENP2EEF1A1RBBP8HNRNPLSUPT5HRFX5YWHAZSNX5

Paper: PMC10680693
